Paper: PMC12144188
Source: Rummagene, which extracts columns of genes from supplementary tables. Genes are given as human symbols even where the study used another organism, and not in the table's order.

Column: 41598_2025_Article_3518.nxml-Table_2-Gene
Genes (8): CD44 GAPDH KIT KLF4 KRT8 NANOG POU5F1 THY1
